Paper: PMC10302540 (part 9 of 19)
Gene lists read by software from the paper's tables and supplementary files (Rummagene). Names were converted to human gene symbols, whatever the organism studied; row order is not kept.

Column: mmc7.xlsx-G4_Positive-Unnamed_6
Caption: Table S7
Genes (23): CCNL1, EYA4, FXYD6, GPAT2, GSN, INTU, IZUMO1, LIPE, MAP2, MARK1, MASP2, NEIL1, NETO1, NOXA1, PDGFD, PHF1, PROCA1, SEC31B, SGIP1, SH3BP4, SLC12A5, SLC9A5, SYNGAP1

Column: mmc7.xlsx-G5_Negative-Names_of_the_transcripts_with_Gi5_-0_01
Caption: Table S7
Genes (365): ABCC4, ABHD2, ABHD3, ACAT1, ACSL1, ACTR3C, ADAM9, ADAMDEC1, ADCK2, AGPAT5, AHCYL2, AKAP19, AKR1C1, ALDOA, ALOX5AP, AMPD3, ANKEF1, ANKRD22, ANKRD29, ANO4, APOBEC3B, APOC1, APOO, APOOL, AQP9, ARL1, ARL5A, ARL6IP1, ARL6IP5, ASAH1, ASPH, ATP5F1A, ATP5F1B, ATP6AP2, ATP6V0D2, ATP6V1A, ATP6V1D, AURKA, B2M, B4GALT6, BAALC, BCL2L13, BET1, BLTP3B, BUB1, C12orf75, C1QL3, C1orf53, C7orf57, CA2, CANX, CAPZA2, CAT, CAV2, CCDC68, CCL18, CCNB1, CCNB2, CCNG1, CD274, CDCP1, CDS1, CENPU, CHCHD2, CHCHD3, CHIT1, CHPT1, CIAO2A, CISD1, CISD2, CKAP2L, CKS2, CLCN3, CLDN12, CLGN, CNTNAP5, COPB1, COQ2, COX5A, COX6A1, COX7B, COXFA4, CR1L, CSNK2A3, CTSD, CTSS, CYB5R4, CYCS, CYP11A1, CYRIB, DARS2, DBF4, DCK, DCTPP1, DEPDC1, DHCR24, DHRS7, DLAT, DLD, DNAJB9, DNAJC5B, DSG2, DUS4L, E2F8, ECT2, ELMOD2, ELOVL7, EPDR1, EPS8, ERO1A, ESCO2, FAABTP, FAM199X, FBXL17, FBXO22, FITM2, GCNT3, GDE1, GFM1, GFM2, GHITM, GINS2, GLB1, GNS, GOLM1, GOLM2, GOLT1B, GOT1, GPN3, GPNMB, GPSM2, GSR, GULP1, GYG1, H2AC25, HACD2, HACD3, HAGHL, HCCS, HCN2, HERPUD1, HEXB, HIBADH, HIGD1A, HMMR, HSPA13, HSPA4L, HSPA8, HSPA9, HSPD1, HTATIP2, IDH3A, IFI30, IGF2BP3, IL18, INHBE, ITFG1, ITIH1, KIF21A, KLB, LACTB2, LAMP2, LDHA, LDHB, LGALS3, LGR4, LHFPL2, LIMS1, LIPA, LITAF, LMAN1, LMBRD2, LPCAT3, LRRC14B, LRRC31, LYPLA1, MAB21L3, MAD2L1, MAN2A1, MBTPS2, MDH1, MDH2, ME2, MELK, MET, METTL9, MIOS, MIPEP, MLIP, MMGT1, MOCOS, MR1, MRPL13, MRPL15, MRPL3, MRPS23, MRPS33, MRPS35, MSMO1, MSR1, MYO5B, NALF2, NAMPT, NCEH1, NCR3LG1, NDUFA5, NDUFA9, NDUFAB1, NDUFB5, NDUFS1, NECTIN3, NEIL3, NEK2, NIPSNAP2, NLN, NNT, NOMO2, NPC1, NUDT12, OIP5, OSGIN2, OXCT1, PAQR3, PARPBP, PBK, PFN2, PGAM4, PGK1, PGM1, PGRMC1, PHKA1, PHYH, PIK3AP1, PITX1, PKIB, PKM, PLA1A, PLA2G7, PLAAT4, PLBD1, PLEKHB2, PLOD2, PNPLA8, PPA2, PPIF, PPTC7, PRDX4, PRELID3B, PRLR, PSAP, PTER, PVALB, PXK, RAB27B, RAB5IF, RACGAP1, RAD51AP1, RETREG1, RHEB, RHPN2, RNF13, RNF14, RPA3, RPN2, RRAGD, RRM2B, SAR1B, SC5D, SCAMP1, SCD, SCG3, SCOC, SDC4, SDHC, SDHD, SDS, SEC11C, SEC23B, SEC24A, SELENOI, SELENOT, SEMA3C, SEZ6L, SIGLEC8, SINHCAF, SLC16A7, SLC25A3, SLC25A40, SLC25A5, SLC30A9, SLC31A1, SLC35F5, SLC38A1, SLC38A4, SLC41A2, SLC49A4, SLC9A7, SNX10, SOAT1, SOD2, SPP1, SPX, SQSTM1, SRI, SRXN1, SSR3, ST7, STK32A, STK39, STRAP, SYNGR3, SYPL1, SYT13, TAX1BP1, TBC1D14, TIMD4, TM9SF2, TMBIM6, TMC5, TMED2, TMED5, TMED7, TMEM101, TMEM106B, TMEM106C, TMEM116, TMEM135, TMEM144, TMEM167A, TMEM171, TMEM182, TMEM192, TMEM230, TMEM255A, TMEM33, TMEM38A, TMEM38B, TMEM70, TMX2, TMX4, TOP2A, TPP1, TPRG1, TRAM1, TREM2, TRUB1, TTC39A, TTK, TUBA1C, TWF1, UAP1, UBE2L6, UGT8, UHMK1, UQCRC2, UQCRFS1, UTP20, VDAC1, VEPH1, VLDLR, XBP1, XRN2, YIPF6, ZDHHC23, ZNF468

Column: mmc7.xlsx-G5_Positive-Names_of_the_transcripts_with_Gi5_0_02
Caption: Table S7
Genes (373): ABCA4, ABCA8, ABCA9, ACKR5, ACSM2A, ACTC1, ADAM23, ADAM33, ADAMTS10, ADAMTSL2, ADCY4, ADGRL3, ADH1B, ADRA2A, ADRA2C, AEBP1, AFM, AGTR1, ALB, ALDOB, AMN, ANKRD35, ANO3, APCDD1L, APOD, AQP2, ARHGEF26, ART4, ASPG, ASPN, ATP10A, ATP1A2, ATP1B2, AVPR2, BGN, BHMT, BMP5, C14orf180, C1QTNF2, C1QTNF7, C7, CA4, CACNA1C, CACNA1H, CALB1, CALML3, CAMK1G, CAMK2A, CASR, CBLN4, CCL14, CCL19, CCL21, CCN5, CDH3, CDHR5, CDO1, CES3, CHRD, CHRDL1, CHST1, CILP, CLDN16, CLDN19, CLDN5, CLIC5, CNN1, CNTN1, COL11A2, COL13A1, COL14A1, COL16A1, COL4A6, COL7A1, COL9A2, COLEC11, COMP, CORO2B, CPAMD8, CPXM1, CPZ, CRABP2, CRHBP, CRLF1, CRYAA, CSDC2, CYP21A2, CYP4A11, CYP4F2, DACH1, DACT2, DACT3, DCN, DDN, DES, DIO2, DNASE1L3, DPEP1, DPP6, DPT, DRD1, ECRG4, EDN2, EFCC1, EFNB3, EFS, EGFL7, EGFL8, ELN, EMILIN1, ENPP6, EPO, ERBB4, ERICH4, ESPN, EYA4, F11, FABP1, FAM180A, FBLN1, FBLN2, FBLN5, FGF1, FLRT2, FMO3, FNDC1, FOSB, FOXC2, FOXS1, FRMD1, FRZB, FTCD, FXYD1, G6PC1, GABRB2, GABRP, GALNT9, GATA5, GGT5, GLI1, GLI2, GNB3, GPR17, GPR20, GREM1, GREM2, GRIA3, GRIK2, GRIK5, GRIN2A, GSTA1, GSTM5, HAO2, HDC, HMGCLL1, HOXD11, HOXD3, HR, HRC, HS6ST2, HSPB6, HTR2B, IGF2, IL33R, INMT, IRX1, IRX2, ISLR, ITGA10, ITGA11, KANK4, KCNA5, KCNJ1, KIAA1755, KIF26A, KRT17, KRT19, LAMA2, LAMC3, LDB3, LEFTY2, LGALS4, LGR6, LMO3, LMOD1, LOC728392, LRRC10B, LTBP4, LUM, MAGED4B, MAP6, MDFI, MFAP2, MFAP4, MIOX, MMP23B, MMP28, MRGPRF, MSI1, MSTN, MT1G, MT1H, MT1M, MUC6, MUSTN1, MYH11, MYH3, MYOCD, MYOM1, MYOZ1, NALCN, NAT8, NDNF, NEGR1, NFASC, NFATC4, NGF, NHERF4, NKD1, NLGN3, NMUR1, NOS1, NPHS1, NPY1R, NPY5R, NR2F1, NRGN, NRK, NTF3, NTRK2, NTRK3, OGN, OLFM1, OLFM4, OMD, OPCML, P2RX1, P3H3, PCDH10, PCDH7, PCDH9, PDE4C, PDGFRA, PDZD4, PHYHIP, PI15, PI16, PKNOX2, PKP1, PLAC9, PLCH2, PLCXD3, PLG, PLN, PLXNA4, PODN, PPFIA4, PPP1R14A, PRELP, PRICKLE4, PRND, PRODH2, PROM2, PRRT1, PRRX2, PTCH2, PTGDS, PTGER1, PTGIR, PTGIS, PTH1R, PYGM, RAMP1, RASGRP2, RASL11B, REC8, REG1A, REM1, REN, RERGL, RFX8, RGMA, RGS11, RGS6, RGS7BP, RNF112, RNF183, RNF186, ROBO2, RUNX1T1, S1PR3, SAMD11, SCARF2, SCN2B, SCNN1B, SCNN1G, SCRG1, SCUBE3, SEMA3G, SFRP1, SFRP2, SGCA, SGCD, SGIP1, SLC12A1, SLC12A3, SLC17A1, SLC17A4, SLC22A12, SLC22A6, SLC22A7, SLC22A8, SLC24A3, SLC28A1, SLC34A1, SLC34A3, SLC36A2, SLC39A5, SLC5A12, SLC5A2, SLC6A18, SLC6A19, SLC6A3, SLC9A3, SLIT3, SMOC2, SOD3, SORCS3, SPEG, SPTBN5, SSC5D, SSUH2, STRA6, SUSD2, SVEP1, SYNPO2, TACR1, TACSTD2, TAGLN, TCEAL2, TCF21, TDRD10, TF, TFAP2B, TGM1, TMEM119, TMEM130, TMEM132C, TMEM132E, TMEM178A, TMEM59L, TMPRSS4, TNFRSF25, TNNT2, TNNT3, TNXB, TPM2, TPPP3, TPSAB1, TPSB2, TRPC4, TSPAN8, UMOD, USHBP1, VEGFD, VGLL3, VIP, VIPR2, VSIG2, VSIG8, WFDC1, WNK4, XPNPEP2

Column: mmc7.xlsx-G6_Negative-Names_of_the_transcripts_with_Gi6_-0_015
Caption: Table S7
Genes (194): ACKR1, ACTA2, ACTG2, ADCY8, ADIRF, ADSS1, AEBP1, ALDOC, ANG, ANGPTL4, APLNR, APOD, B4GALNT1, BCL7C, BGN, BICDL2, BMX, C12orf57, C14orf180, C19orf33, C5orf46, CA4, CA9, CASQ2, CAVIN3, CCDC85B, CCL14, CD248, CD34, CDA, CDC42EP5, CETP, CHST1, CITED4, CLDN5, CLEC14A, CLEC3B, CNN1, COL21A1, COL23A1, COMP, COX4I2, COX7A1, COXFA4L2, CP, CPE, CRIP1, CRIP2, CRLF1, CSPG4, CTHRC1, CYGB, DIPK2B, DLK2, DLX5, ECRG4, ECSCR, EIF1AY, EIF4EBP1, ELN, EPO, ESAM, EVA1B, F2RL3, FABP4, FABP6, FABP7, FAM110D, FAM162B, FAM167B, FATE1, FBLN2, FCN3, FGFBP2, FOXS1, FRZB, FXYD1, GABRD, GALNT15, GAMT, GGT5, GJA4, GJC2, GNG11, GPIHBP1, HAPLN1, HBA1, HBA2, HIGD1B, HP, HSPB2, ICAM2, IFITM2, IGF2, IGFBP2, IL3RA, INHBB, INKA1, INMT, ISG15, KISS1R, KLHDC8A, KRT14, KRT17, KRT19, LAMC3, LDLRAD2, LGALS1, LOXL2, LY6H, MDFI, METTL26, MFAP2, MFRP, MGP, MIF, MMP28, MMRN2, MT2A, MT3, MZT2B, NDNF, NHERF2, NMB, NNMT, NOG, NOVA2, NPTX2, NRGN, NXPH4, PCDH12, PCOLCE, PECAM1, PGA3, PGA5, PGF, PLAC9, PLVAP, PPDPFL, PPP1R14A, PRIMA1, PRND, PRPH, RAMP2, RAMP3, RASIP1, RBP7, RERGL, RGS5, RNASE1, RNF186, ROBO4, RPL13, RPL35, RPL36, RPS21, RPS28, RPS4Y1, S100A3, S1PR5, SCGB3A1, SELENOM, SEMA6B, SERTAD1, SFRP2, SGCA, SLC6A3, SMOC2, SOX17, SOX18, SPAG4, STAC2, TAGLN, TBXA2R, TCF15, TFF3, THY1, TIE1, TIMP1, TIMP4, TMEM121, TMEM130, TMEM204, TMEM88, TMEM91, TMEM92, TNFRSF4, TPPP3, TPSAB1, TPSB2, TRIM54, VWA1, VWF, ZNF541

Column: mmc7.xlsx-G6_Positive-Names_of_the_transcripts_with_Gi6_0_015
Caption: Table S7
Genes (532): A4GNT, ABCA10, ABCA7, ABCA9, ABCC5, ABCD2, ABHD18, ACP3, ADAMDEC1, ADAMTS13, ADAT2, ADCY10, ADCY7, ADGRB1, ADGRF3, AGAP4, AGAP5, AGAP6, AGBL2, AGER, AIM2, AKAP5, ALS2CL, AMH, AMY1A, AMY2B, ANKLE1, ANKRD22, ANKRD23, ANKRD36, ANKRD36B, ANKRD44, ANO5, ANO9, APBB3, ARGLU1, ARHGAP11B, ARHGAP33, ARRDC5, ASB16, ASIC3, ATAD5, ATG16L2, ATP2A1, ATP2C2, AVIL, B3GAT1, B3GAT2, BCO2, BICDL1, BRICD5, BRWD3, BTAF1, BTBD19, BTLA, C11orf21, C21orf58, C5orf58, CACNB4, CAPN13, CAPN3, CAPRIN2, CAPS2, CARF, CARMIL2, CATSPERE, CATSPERQ, CATSPERT, CC2D2B, CCDC14, CCDC144A, CCDC150, CCDC154, CCDC17, CCDC18, CCDC39, CCDC57, CCDC7, CCDC78, CCDC9B, CCL3L3, CCNI2, CCNL2, CCNT1, CCR4, CCR8, CD200R1, CD274, CD38, CD80, CD84, CEACAM19, CECR2, CEL, CELF6, CENPE, CEP152, CEP85L, CFAP44, CFAP70, CHRNA6, CIITA, CIP2A, CLDN18, CLDN20, CLEC12B, CLEC7A, CLHC1, CLNK, CMYA5, CNTD1, CNTRL, COL11A2, COL27A1, COL28A1, COL4A3, COL7A1, CORO6, CPT1B, CR1, CR1L, CRB2, CRYGS, CSAD, CTLA4, CTRL, CXCL13, CXorf65, CYP2C9, CYP2D6, CYP2D7, CYP2E1, CYP4F3, CYSLTR2, DBH, DCAF4L1, DCANP1, DCST2, DENND1B, DIO1, DLEC1, DMTF1, DMXL2, DNA2, DNAAF1, DNAH1, DNAH17, DNAH7, DNAI1, DNASE1L2, DNHD1, DOC2A, DOCK3, DPY19L2, DRICH1, DTHD1, DYNLT2, EFCAB10, EFCAB13, EME2, ENGASE, ENO3, EOMES, ERMN, ESR2, ESYT3, EYA3, FAM186A, FAM193B, FAM221A, FANCD2, FAT2, FBF1, FBXO41, FCGR2C, FCRL1, FCRL2, FCRL3, FCRL5, FGD2, FGF17, FHAD1, FLACC1, FLG, FLRT1, FMN1, FNBP4, FYB1, GABBR1, GABRE, GABRR2, GARIN1A, GAS2L3, GBP5, GCNA, GDPD3, GFI1, GIPR, GK3, GNB3, GNRH1, GNRHR, GOLGA6B, GOLGA6L10, GOLGA6L9, GOLGA8A, GOLGA8B, GP1BA, GPC2, GPLD1, GPR141, GPR17, GPR173, GPR174, GPR75, GRIP2, GSDMB, H2BC18, H4C16, HELB, HLA-DOB, HPX, HSD17B3, HTRA4, HYDIN, ICOS, IDO2, IFNG, IGFN1, IGSF11, IGSF9B, IKZF3, IMPG1, INSRR, INTS6L, INTU, IRF4, ITGAD, ITGAX, ITIH4, ITK, IYD, IZUMO4, JAKMIP1, KCNAB3, KCNIP2, KCNJ10, KCNJ13, KCTD19, KEL, KHDC1, KHDC4, KIF15, KIF21B, KLRC4, KNL1, KNTC1, KRABD2, KRTAP5-1, KSR2, L1CAM, L3MBTL1, LAX1, LCOR, LENG8, LHX4, LOC391322, LPIN3, LRGUK, LRIT3, LRP8, LRRC39, LSMEM1, LTB4R2, LY6G5B, MAMDC4, MAP3K13, MAPK8IP3, MASP2, MBNL3, MCM9, MCOLN2, MCOLN3, MDH1B, MDM4, MED12L, MPHOSPH9, MPP3, MROH7, MS4A1, MS4A14, MSH5, MSTN, MUC6, MYBPC3, MYH15, MYH3, MYH7B, MYOT, MYSM1, N4BP2, NAIP, NBPF10, NBPF14, NBPF15, NBPF9, NCOA2, NCR3LG1, NEB, NEK10, NEU3, NFKBID, NFKBIZ, NHERF4, NKTR, NLRC5, NLRP9, NNAT, NOD2, NOXRED1, NPIPB3, NR1I2, NR6A1, NTN5, NUGGC, OGT, OMG, OR2A4, OR52N4, P2RY10, PABPC1L, PACSIN1, PAK3, PAQR6, PARP15, PATL2, PDCD1, PDE3B, PFKFB2, PGGHG, PIF1, PILRB, PKD1L2, PLA2G2D, PLA2G6, PLCB2, PLCH2, PLCXD2, PLEKHG7, PLEKHH1, PLEKHH2, PLGLB2, PLXNC1, PMFBP1, PNISR, PNPLA7, POLQ, POU2AF1, PPARGC1B, PPFIA4, PRICKLE4, PROSER3, PRR11, PRRT2, PSORS1C2, PTPN22, PTPN7, PYHIN1, QRICH2, RALGPS1, RASA2, RBM44, RBM6, REC8, REL, RELL2, RGPD5, RIC3, RNF207, RNPC3, RRM2, RSKR, RSPH10B2, RSPO4, RSRP1, RTP5, RUFY4, RYR1, RYR3, SACK1G, SALL4, SAMD9L, SCNN1D, SEC14L4, SEC16B, SEC31B, SERINC4, SFMBT2, SIGLEC11, SLC13A4, SLC15A2, SLC16A7, SLC17A1, SLC22A14, SLC22A15, SLC25A27, SLC26A7, SLC34A1, SLC36A2, SLC46A2, SLC4A8, SLFN12L, SLFN14, SLX4IP, SMG1, SMTNL1, SNX20, SPAG17, SPATA13, SPATA25, SPATC1, SPDYA, SPDYE1, SPDYE5, SPDYE6, SPTBN5, SRPK3, SRRM4, ST18, STAG3, STK33, STPG3, STRC, STRIP2, STX1B, SYCP2, SYT2, SYT6, TAS2R14, TAS2R5, TBC1D3, TBC1D3B, TBC1D3H, TDRD6, TEKTIP1, TENM1, TIGIT, TLDC2, TLR10, TLR6, TMEM151B, TMEM178A, TMEM255A, TMPRSS5, TNFRSF25, TNFRSF9, TNFSF14, TNIP3, TOGARAM2, TOX, TPH1, TRIM52, TRIM66, TRIM74, TRPM3, TRPV1, TSPAN32, TSPOAP1, TSSK3, TSSK4, TTBK2, TTC14, TTC16, TTC21A, TTC24, TTLL3, TTLL6, TTLL9, TTN, TXK, UGT2B11, UHMK1, UNC5D, USP49, UVSSA, VAMP1, VHL, VIP, VN1R1, VPS13A, VWDE, WDFY4, WDR27, WDR97, WNK1, WNT10B, WSB1, XAF1, XCR1, XRCC2, YJEFN3, ZAP70, ZBBX, ZBED2, ZBP1, ZBTB32, ZC3H12D, ZC3HAV1L, ZDHHC11, ZFC3H1, ZGLP1, ZGRF1, ZKSCAN1, ZKSCAN8, ZMAT1, ZNF121, ZNF169, ZNF208, ZNF354B, ZNF514, ZNF573, ZNF587, ZNF625, ZNF708, ZNF714, ZNF780B, ZNF80, ZNF804A, ZNF81, ZNF83, ZNF831, ZNF841

Column: mmc4.xlsx-G1-VE-Names_of_the_transcripts_with_Gi1_-0_02
Caption: Table S4
Genes (258): A2ML1, ABTB3, ACP7, ADAM23, ADH7, AKR1B15, AKR1C2, ALDH3B2, ALOX12, ALOX12B, ALOXE3, AMTN, ANXA8, ANXA8L1, ARHGEF4, ARK2C, ARL4D, ARTN, ATP12A, B4GALNT1, B4GALNT4, BNC1, BNIPL, C11orf87, CACNA1B, CALML3, CALML5, CAPNS2, CCDC190, CCNA1, CD109, CDHR1, CERS3, CFAP251, CHODL, CLCA2, CLCA4, CLDN8, CLMB, CNFN, CNGB1, CNTN1, COL11A1, COL17A1, CPA4, CRCT1, CRLF1, CSTA, CYP24A1, CYP27C1, CYP4F22, DAPL1, DEFB103B, DLK2, DLX1, DLX3, DLX5, DLX6, DMRT2, DMRTA2, DSC1, DSC3, DSG1, DSG3, DUSP9, EFS, ELOVL4, EN1, EN2, FABP5, FAM25A, FAT2, FBXO27, FETUB, FGFBP1, FLG, FOXE1, FOXL2, FOXN1, FRMD6, FSCN1, FST, FSTL4, FZD10, GABRE, GABRQ, GALNT14, GBP6, GJA3, GJB2, GJB5, GJB6, GPNMB, GPR15LG, GPR87, GRHL3, GSDMC, HAP1, HAS3, HCAR2, HEPHL1, HES2, HOXD10, HOXD11, HOXD13, HS3ST6, HS6ST2, HTR7, IGFL1, IGSF11, IL1A, IL20RB, IL36G, IL36RN, IRX3, IRX4, IRX6, IVL, KCNQ5, KLC3, KLK5, KLK8, KLK9, KLRG2, KPRP, KRT1, KRT13, KRT14, KRT15, KRT16, KRT17, KRT5, KRT6A, KRT6B, KRT6C, KRT75, KRT78, KRTDAP, LGALS7, LGALS7B, LGI3, LHX2, LPAR3, LRAT, LY6D, LY6G6C, LY6K, LYPD3, MMP13, NCCRP1, NDRG4, NEFL, NELL2, NGFR, NIPAL4, NKX2-8, NOS1, NPR3, NTF4, NTRK2, NUDT11, NXPH4, OSBPL6, PADI3, PANX2, PARD6G, PCYT1B, PGBD5, PGLYRP3, PGLYRP4, PITX2, PKP1, PLA2G4E, PLEKHG4B, POU3F1, PPP1R14C, PPP2R2C, PTHLH, PTPN13, PTPRZ1, QRFPR, RAB38, RAET1L, RBP1, RGMA, RGS20, RHCG, RIMS2, RNASE7, RNF217, RPTN, RYR1, S100A12, S100A2, S100A7, S100A7A, S100A8, S100A9, S1PR5, SACK1A, SACK1C, SBSN, SCEL, SERPINB13, SERPINB2, SERPINB3, SERPINB4, SFN, SFRP2, SH3GL3, SLC35F3, SLC39A2, SLC47A2, SLC6A11, SLC6A15, SLC6A2, SLCO1A2, SLURP1, SNAI2, SOST, SOX15, SOX2, SPRR1A, SPRR1B, SPRR2A, SPRR2D, SPRR2E, SPRR2F, SPRR2G, SPRR3, TBX1, TENM2, TFAP2C, TGM1, TGM5, TINCR, TM4SF19, TMEM40, TMEM63C, TMPRSS11A, TMPRSS11D, TMPRSS11F, TMPRSS13, TNC, TNNT1, TP53AIP1, TP63, TRIM29, UCHL1, USH1G, VSNL1, WFDC5, WNT3A, WNT7A, WNT7B, ZBED2, ZNF365, ZNF750

Column: mmc4.xlsx-G1_VE-Names_of_the_transcripts_with_Gi1_0_01
Caption: Table S4
Genes (278): ABCC6, ACSL5, ACSM3, ACY3, ADGRG7, ADH1C, ADH6, AGR2, AGR3, AGT, AKR7A3, AKR7L, ALDOB, AMBP, ANKS4B, ANXA10, ANXA13, AQP5, ARFGEF3, ARHGEF38, ARL14, ARSL, AZGP1, B3GALT5, B3GNT3, BCAS1, BCL2L14, BCL2L15, BNIP5, BPIFB1, BTNL3, BTNL8, C11orf86, C2CD4B, C2orf72, C4BPA, C4BPB, C9orf152, CA8, CACNA1D, CAPN5, CAPN8, CAPN9, CCDC68, CCNI2, CDH17, CDHR2, CDHR5, CDX1, CDX2, CEACAM5, CEACAM7, CFTR, CGN, CHDH, CHST5, CLDN18, CLDN2, CLDN3, CLIC5, CLRN3, COBL, COL9A1, CRACR2B, CREB3L1, CREB3L3, CTSE, CXCL3, CYP2B6, CYP3A5, DCDC2, DDAH1, DDC, DMBT1, DNAJC22, EDN3, EFNA2, ELAPOR1, ENTPD8, EPHA10, EPS8L3, ERN2, F5, FA2H, FABP2, FAM177B, FAM3B, FAM3D, FGFR4, FMO5, FOXA2, FOXA3, FOXJ1, FUT4, FUT9, GAL3ST1, GATA4, GATA6, GCNT3, GDA, GDF15, GIPC2, GJB1, GOLT1A, GPA33, GPD1, GPR35, GRAMD1B, GUCY2C, HABP2, HEPACAM2, HGD, HHLA2, HID1, HKDC1, HMGCS2, HNF1A, HNF1B, HNF4A, HNF4G, HSD17B2, ICA1, IHH, IL17RB, IQGAP2, ITLN1, IYD, KBTBD12, KCNE3, KCNJ3, KCNK5, KIF12, KLHDC7A, KRT20, KRT7, LGALS2, LGALS4, LONRF3, LRRC26, LRRC31, LRRC66, LTK, LYZ, MEP1A, MIA, MIA2, MISP, MLPH, MNX1, MS4A8, MSLN, MUC1, MUC12, MUC13, MUC17, MUC2, MUC5B, MUC6, MUCL3, MYO1A, MYO7B, MYRF, NCMAP, NHERF4, NOS2, NOSTRIN, NPC1L1, NR0B2, NR1I2, ODAM, OLFM4, ONECUT2, PALM3, PCK1, PDE11A, PDIA2, PDK4, PDX1, PGC, PGCKA1, PIGR, PIP5K1B, PKDCC, PLA2G10, PLA2G2A, PLAC8, PLCH1, PLEKHA6, PLEKHB1, PLEKHS1, POU2AF2, PPARG, PPP1R14D, PPP1R1B, PRAP1, PRDM16, PRKCG, PROM1, PRR15, PRR15L, PRSS3, PTPRH, PTPRN2, RAB17, RBP4, REG1A, REG4, RFLNA, RGL3, RHPN2, RNF186, RORC, RSPH1, S100P, SELENBP1, SEMA4G, SERPINA1, SERPINA4, SERPINA5, SFTA2, SGK2, SH3BGRL2, SHH, SLC17A9, SLC19A3, SLC39A5, SLC3A1, SLC44A4, SLC4A4, SLC6A19, SLC6A20, SMIM24, SMPD3, SMPDL3B, SOWAHA, SP5, SPDEF, SPINK1, SSTR1, ST6GALNAC1, SULT1B1, SULT1C2, SYT13, TESC, TFF1, TFF2, TFF3, TJP3, TM4SF20, TM4SF4, TMC5, TMEM139, TMEM150B, TMEM45B, TMPRSS2, TMPRSS3, TMT1B, TNNC1, TOX3, TRIM10, TRIM15, TRIM31, TRIM40, TRIM54, TSPAN1, TSPAN8, TTLL6, UBXN10, UGT2B15, UGT2B7, UNC5CL, USH1C, VIL1, VILL, VNN1, VSIG1, VSIG2, ZG16B
